Paper: PMC2820509
Gene lists read by software from the paper's tables and supplementary files (Rummagene). Names were converted to human gene symbols, whatever the organism studied; row order is not kept.

Column: v1.xml-Table_I-Gene_alias
Genes (28): CR2, C5AR1, CFD, MBL2, CD59, C4BPB, C5, C7, C1S, SERPING1, CFB, C9, C1QC, CLU, C6, CFHR5, C4BPA, CFHR1, C3, C8B, C2, CFH, C3AR1, C1RL, CR1, C1QTNF7, C1QB, MASP2

Column: v1.xml-Table_II-Gene_alias
Genes (31): C3AR1, C5, SERPING1, C2, C1RL, CR1, C1QB, CFB, CD46, CFHR1, MBL2, CFD, CR2, CD59, CD55, C3, C8B, CLU, C1QC, MASP2, C6, CD93, C4BPB, CFH, C1QTNF7, C7, C4BPA, C9, C5AR1, C1S, CFHR5
